Gene lists read by software from the paper's tables and supplementary files (Rummagene). Names were converted to human gene symbols, whatever the organism studied; row order is not kept.

Genes (5): ADAMTSL1, LHFPL7, OR9G1, SFTPD, URB1
Column: 12863_2020_869_MOESM3_ESM.xlsx-Table_S2_Namchi-external_gene_name
Caption: to genes that may lead to functional changes were examined in each chromosome. Overall, 4**3**  Additional file 3: Table S3. High impact Namchi breed specific SNP. Table S4. High impact Kapsiki breed specific SNP. Table S5. High impact Red Fulani breed specific SNP. Table S6. High impact White Fulani breed specific SNP. Table S7. High impact Gudali breed specific SNP. Table S8. High impact Brahman breed specific SNP. Table S9. High impact Holstein breed specific SNP. Table S10. High impact N’Dama breed specific SNP

Genes (1506): AADAT, AANAT, AARS2, ABCA12, ABCA13, ABCA3, ABCA5, ABCB5, ABCC8, ABCF3, ABL2, ABRA, ACCSL, ACE, ACE2, ACER2, ACOT2, ACP3, ACTL6B, ACVR2B, ADAM22, ADAMTS13, ADAMTS14, ADAMTS15, ADAMTSL1, ADCK1, ADCK5, ADCYAP1R1, ADGB, ADGRA3, ADGRF3, ADGRG7, ADGRL4, ADH4, ADH6, ADPGK, AFDN, AFF1, AFTPH, AGMO, AGTPBP1, AGXT, AHNAK2, AIFM2, AIRE, AJM1, AKAP13, AKAP9, ALAS1, ALDH3A2, ALG3, ALOXE3, ALPK1, ALPK2, AMER2, AMFR, AMH, AMT, ANAPC15, ANGPTL3, ANKMY1, ANKRD13C, ANKRD13D, ANKRD29, ANKRD34B, ANKRD39, ANKRD53, ANO5, AOAH, AP2M1, AP4E1, AP4M1, AP5B1, APAF1, APBB2, APC, APOB, APOBEC1, AQP10, ARAP1, ARFGAP2, ARFGEF1, ARHGAP1, ARHGAP21, ARHGAP28, ARHGDIG, ARHGEF10L, ARHGEF11, ARHGEF26, ARHGEF38, ARHGEF40, ARID5B, ARIH1, ARL8A, ARMCX1, ARSD, ART1, ARVCF, ASAP3, ASB17, ASCC2, ASH1L, ASNSD1, ASPA, ASPG, ASPH, ASPM, ASTN2, ASXL1, ASXL2, ASXL3, ATAD2B, ATF6, ATOH1, ATP10B, ATP10D, ATP13A5, ATP6V0C, ATP7B, ATRNL1, AUNIP, AURKC, AVPR1A, AXIN2, B3GALT9, B3GAT1, B3GAT2, B3GNT9, B4GALT4, BAHD1, BAZ2B, BBS9, BCL2L14, BCR, BDH1, BDKRB2, BEND5, BEND7, BEST2, BEST3, BHMT2, BLTP3B, BMP15, BMP2K, BMP5, BMP8A, BORA, BPIFB3, BPNT1, BPNT2, BRAF, BRD10, BRWD1, BSN, C11orf65, C4BPB, C6orf52, C8B, CABIN1, CACHD1, CACNA1C, CACNA1I, CACNA1S, CACNA2D1, CADPS2, CALCR, CALHM2, CAMK1G, CAMSAP2, CAMSAP3, CAPN15, CARD10, CARMIL3, CASKIN2, CAST, CBLN3, CBS, CBX6, CBY2, CCDC102B, CCDC112, CCDC120, CCDC159, CCDC166, CCDC171, CCDC178, CCDC190, CCDC197, CCDC198, CCDC3, CCDC32, CCDC40, CCDC42, CCDC61, CCDC8, CCN6, CCNB1, CCNL1, CCR9, CCS, CCSER1, CCT7, CD109, CD163, CD163L1, CD1D, CD1E, CD248, CD274, CD320, CD46, CD5, CD55, CD58, CD5L, CD72, CD93, CD96, CDC42BPG, CDC42EP1, CDC45, CDH13, CDH17, CDH2, CDH23, CDH26, CDH6, CDH8, CDHR1, CDHR3, CDHR4, CDK13, CDK5RAP1, CENPB, CENPF, CENPP, CEP135, CEP162, CEP295, CEP43, CER1, CFAP100, CFAP161, CFAP251, CFAP97, CFAP99, CFH, CGN, CHD6, CHIC2, CHID1, CHRM5, CHRNA2, CHRNA7, CHST12, CIC, CIRSR, CKB, CLCA4, CLEC7A, CLHC1, CLIC5, CLSPN, CLSTN3, CMBL, CNGA3, CNKSR3, CNNM3, CNOT4, CNPY1, CNTNAP1, COBLL1, COG1, COG7, COL18A1, COL27A1, COL28A1, COL4A1, COL4A2, COL4A6, COL5A3, COQ3, CORIN, CORO1B, CORO2B, CORO7, COX18, COX4I2, CPE, CPNE8, CREB3L4, CRHR2, CRIP1, CRLF3, CROCC2, CRPPA, CRTC1, CRYZ, CSMD2, CSNK2A2IP, CSPG4, CST7, CTBP2, CTIF, CTRC, CTSF, CTTNBP2, CTU2, CUBN, CUX1, CXCL11, CYLC2, CYP2R1, CYP3A5, D2HGDH, DAAM2, DACT2, DALRD3, DCLK2, DCLK3, DCPH1, DCST1, DDIAS, DDT, DDX10, DDX4, DDX59, DEAF1, DEF6, DEFB116, DENND1C, DENND4B, DENND5B, DEPDC5, DEPTOR, DERL3, DGKZ, DHCR7, DHRS1, DIAPH3, DICER1, DIP2A, DIS3L, DISP1, DLC1, DLEU7, DLGAP1, DMAC2, DMRT3, DMRTA1, DMRTB1, DMXL1, DNAAF11, DNAH11, DNAH5, DNAH6, DNAH9, DNAJB6, DNAJC22, DNAL1, DOCK2, DOCK6, DOCK7, DPPA4, DPY19L1, DPY19L3, DRP2, DSCAM, DSCC1, DSEL, DSPP, DST, DTNBP1, DUSP5, DYNC2I1, DYSF, DYTN, DZIP1, DZIP3, ECD, ECE1, ECHDC2, ECSIT, ECT2L, EEF1D, EFCAB5, EFCAB9, EFHC2, EGLN2, EIF2B5, EIF4G1, EIF4G2, ELAVL1, ELF3, EMILIN3, ENAH, ENAM, ENDOD1, ENDOV, ENPEP, ENPP2, ENTPD2, ENTPD8, EOMES, EP400, EPB41L2, EPB41L4B, EPB41L5, EPG5, EPHA10, EPHA6, EPN1, EPOR, EPPK1, ERAL1, ERAP2, ERBB2, ERBIN, ERICH1, ERRFI1, ESCO2, ETV3L, ETV4, EVC, EXD2, EXOC3, EXOC7, EXOSC3, EXPH5, EXT2, F2, F5, FABP12, FAM114A1, FAM131A, FAM131C, FAM135A, FAM13B, FAM161A, FAM161B, FAM181B, FAM184B, FAM217A, FAM234B, FAM43A, FANCI, FARP2, FAT3, FBLIM1, FBXO22, FBXO7, FBXW4, FCF1, FCGR1A, FCRLB, FDXACB1, FER1L5, FEZF1, FEZF2, FGD5, FGFR2, FHL5, FILIP1, FLYWCH1, FLYWCH2, FMN2, FOXI1, FOXJ1, FOXO6, FOXP2, FPGS, FRAS1, FREM1, FREM2, FRMD8, FRRS1L, FTCD, FYCO1, FYRD1, FZD6, FZD8, G6PC2, GAD2, GALE, GALK2, GALNT11, GALR2, GAREM2, GASK1B, GATAD2A, GBP2, GCAT, GCC2, GCFC2, GCN1, GCNT2, GDF10, GDF2, GDF9, GDPD3, GDPD5, GDPGP1, GFM2, GGA1, GGN, GGT6, GHDC, GIMAP7, GIMAP8, GJB4, GJB5, GJD2, GLB1L2, GLIS1, GLO1, GNAO1, GNL1, GNL3L, GOLIM4, GON4L, GOT1, GOT1L1, GPAM, GPC1, GPC2, GPD1L, GPR158, GPR15LG, GPR160, GPR50, GPR75, GPRC5C, GPRIN2, GPSM2, GPT, GRAMD2B, GRAP, GREB1L, GRHPR, GRID2IP, GRIK1, GRIN3A, GRIP2, GRK5, GRTP1, GRXCR2, GSC2, GSN, GSTM1, GTPBP6, H3C13, HAO1, HAPLN4, HAS1, HAUS1, HAUS4, HAUS8, HCFC1, HCK, HDAC4, HDAC9, HDLBP, HEATR3, HECW1, HEG1, HELB, HEMK2, HEPACAM2, HEPHL1, HERC2, HERC6, HEXB, HGFAC, HIGD1A, HIVEP1, HJURP, HMBS, HMCN1, HMCN2, HMGCR, HMX1, HNRNPA0, HOMER1, HOOK1, HOXD1, HPS1, HPS6, HRG, HROB, HSPA1A, HTR1D, HTR3C, HTT, IARS1, ICAM1, ICE1, IDH2, IFI27, IFNGR2, IFNLR1, IFT122, IFT46, IFT88, IGDCC4, IGF2, IGSF10, IGSF11, IGSF9, IL17D, IL4R, INKA2, INO80, INPP5F, INSM2, INSR, INSYN2B, IPO7, IPO9, IQCJ, IRAG1, IREB2, IRGQ, IRS2, ITGA2, ITGA6, ITGA7, ITGB2, ITGB4, ITM2C, ITPA, ITPR3, ITPRID1, IYD, JAML, KANK1, KANK2, KAT6A, KCNAB3, KCNQ1, KCNU1, KCTD13, KCTD8, KDM1A, KDM1B, KDM4B, KDM5B, KDR, KHDC4, KHDRBS2, KIAA0753, KIAA0825, KIAA1217, KIAA1549, KIAA2012, KIDINS220, KIF13A, KIF13B, KIF14, KIF18A, KIF1A, KIF20B, KIF21B, KIF26A, KIFC2, KIR2DS1, KIR3DL2, KIR3DS1, KIZ, KLF14, KLF5, KLHL1, KLHL13, KLHL38, KLK13, KLK5, KLRB1, KLRK1, KNG1, KNL1, KRT3, KRT32, KRT36, KRT75, KRTAP10-8, KRTAP4-7, L1CAM, L3MBTL3, LACTB, LAD1, LALBA, LAMA1, LAMA3, LAMB3, LAMTOR1, LAP3, LARP1B, LARP4, LARP4B, LARP7, LCN10, LCORL, LEFTY2, LENG9, LEP, LGALS3BP, LGR6, LIG4, LIPJ, LIPN, LMF1, LMO7, LMTK1, LONP1, LPIN1, LPIN3, LRBA, LRCH4, LRGUK, LRIT2, LRP1B, LRP2, LRP6, LRP8, LRPAP1, LRRC1, LRRC14, LRRC14B, LRRC24, LRRC43, LRRC45, LRRC74B, LUZP1, LYRM2, LYST, MACF1, MAGEB16, MAGEE2, MAGI3, MAK16, MAL, MAN1C1, MAN2A1, MANF, MAP1A, MAP2K5, MAP3K10, MAPK11, MAPK12, MARCO, MARS2, MARVELD3, MAVS, MAZ, MBD1, MCCC2, MCF2L, MCFD2, MCHR2, MCM2, MCM3AP, MCUB, MDC1, MDGA2, MDN1, MEAK7, MED1, MED13, MEGF6, MEI4, METAP1D, METTL13, METTL27, MEX3C, MFSD1, MGAM, MICAL3, MIGA1, MIGA2, MINDY4, MKI67, MKX, MLF1, MLLT6, MLPH, MLXIP, MMP17, MMP8, MMRN2, MMUT, MOCS3, MORN1, MOS, MPPED2, MPZL3, MRM3, MROH6, MROH7, MRPL11, MRPL23, MRPL46, MRPL55, MRPL58, MRPS2, MRPS23, MRPS9, MRTFA, MS4A5, MSH3, MSMB, MT1E, MTA3, MTCL1, MTIF2, MTNR1B, MTO1, MUCL1, MUL1, MUTYH, MXI1, MXRA5, MYH13, MYH15, MYLK2, MYLK4, MYO16, MYO3A, MYO9A, MYOC, MYOF, MYOM3, MYRFL, MYRIP, MYT1, N4BP2, NAA30, NAALAD2, NAGK, NALF1, NAPG, NBAS, NCOR2, NDP, NDST4, NDUFA10, NEB, NEDD4, NEDD9, NEFM, NEMP1, NETO2, NEU4, NF1, NFAT5, NFX1, NGFR, NHSL1, NHSL3, NIPAL1, NIPAL2, NLE1, NLN, NLRP13, NLRP8, NMRK1, NOBOX, NOL8, NOM1, NOP56, NOP9, NOTCH4, NOTO, NOVA1, NOX1, NOXO1, NRK, NTPCR, NUDT19, NUGGC, NUMA1, NUP160, NUP205, NUP210, NUP210L, NYAP1, NYNRIN, OAT, OCLN, ODAD1, OLFML2B, OLFML3, OR10A7, OR10AD1, OR10J4, OR10P1, OR10T2, OR13C8, OR1K1, OR2A5, OR2AE1, OR2B6, OR4E2, OR4K15, OR4K2, OR4K3, OR4P4, OR4S1, OR5K4, OR6K6, OR6N1, OR6N2, OR6Y1, OR8B8, OR8S1, OS9, OSGIN2, OTOGL, OTOP3, OTUD3, OVCH1, PADI4, PAFAH1B3, PANX1, PAPSS2, PARD3, PARM1, PARP11, PARP9, PASK, PAX9, PAXIP1, PBXIP1, PCBP3, PCDH15, PCDH8, PCDHAC2, PCDHB1, PCDHGA5, PCDHGC3, PCGF6, PCK1, PCLO, PCNT, PDCD11, PDE1B, PDE4DIP, PDLIM2, PDPR, PDZD2, PDZK1IP1, PDZRN4, PER1, PEX1, PFKFB3, PGBD1, PGM2L1, PGR, PHACTR2, PHACTR3, PHACTR4, PHC2, PHETA2, PHF14, PHF21B, PHF23, PHF8, PIDD1, PIEZO1, PIEZO2, PIGT, PIH1D1, PIK3C2G, PIK3R5, PINK1, PKD1L3, PKD2L1, PKHD1L1, PKMYT1, PLA2G2E, PLA2G2F, PLA2G4D, PLA2G5, PLAC8L1, PLAGL2, PLAT, PLCB4, PLEKHD1, PLEKHG2, PLXNA4, PLXNB1, PM20D1, PMS2, PNLIPRP1, PNMA2, POC5, PODXL2, POGLUT3, POLDIP2, POLE, POLR1A, POLR2M, POLR3A, POLR3GL, PORCN, PPCS, PPL, PPP1R10, PPP1R12B, PPP1R16A, PPP1R26, PPP1R35, PPP4R1, PPP6R2, PRDM2, PRKAG3, PRKAR1B, PRKCA, PRKD1, PRKN, PROCR, PROM1, PROX2, PROZ, PRR14L, PRR35, PRR5L, PRRC2A, PRRG4, PRSS35, PRSS56, PRXL2A, PSD4, PSMB1, PTCD3, PTH1R, PTPDC1, PTPN2, PTPN7, PTPRR, PTX4, PUS7L, PYCR1, PYROXD2, QRICH2, R3HCC1L, RAB13, RAB1B, RAB22A, RAB33B, RAB37, RAB44, RABGAP1, RAD51, RAD51D, RAI1, RALGAPA2, RANBP17, RAP1GAP, RAPGEF3, RBBP8NL, RBL1, RBM12B, RBM20, RBM33, RBM5, RBMS3, RBP3, RBSN, RCC1, RCE1, RDH14, RELA, REPS2, RERE, RETREG3, RGR, RHCG, RHOBTB3, RIMKLB, RIMS1, RIOK1, RIPK2, RIPK4, RLBP1, RMC1, RMI1, RMND1, RNASE1, RNASE2, RNF112, RNF121, RNF130, RNF135, RNF145, RNF157, RNF222, RNF39, RNH1, RPGRIP1, RPL3, RPP21, RPS6KC1, RPUSD2, RRP9, RSBN1L, RSPO4, RTN1, RTTN, RUMY1, RUNX2, SACK1G, SAP25, SASH1, SBF1, SCAI, SCAMP2, SCFD1, SCGN, SCML2, SCN10A, SCN11A, SCN2A, SCN7A, SCUBE3, SDF2L1, SDK1, SDK2, SEC16A, SEC23IP, SEC24A, SEL1L, SEL1L3, SELE, SELENOO, SELENOP, SELP, SEPTIN4, SERINC4, SERPINB10, SERPINB7, SETD1B, SETD5, SF3A3, SFMBT2, SFSWAP, SFTA2, SGCB, SGIP1, SH2D4A, SH3BP1, SH3RF1, SH3TC2, SHANK1, SHISA9, SHLD2, SHOC1, SHQ1, SHROOM2, SIGIRR, SIGLEC1, SIMC1, SIRPB1, SIRT1, SIVA1, SLC10A5, SLC12A2, SLC13A3, SLC14A1, SLC14A2, SLC16A8, SLC18A1, SLC20A1, SLC22A12, SLC22A9, SLC24A1, SLC24A2, SLC25A48, SLC26A2, SLC27A3, SLC2A9, SLC30A10, SLC30A2, SLC34A3, SLC35A2, SLC38A12, SLC38A9, SLC39A4, SLC46A1, SLC4A11, SLC5A4, SLC5A5, SLC6A15, SLC6A16, SLC6A18, SLC6A3, SLC7A1, SLC7A2, SLCO1C1, SLF1, SLX4IP, SMARCAL1, SMG6, SMG8, SMIM5, SNAP91, SNAPC2, SNRNP40, SNX19, SORBS3, SOX11, SP2, SP8, SPAG8, SPATA18, SPATS2L, SPHK1, SPNS1, SPP1, SPTA1, SPTBN1, SPTBN4, SRA1, SRCIN1, SRP68, SRRT, SSTR1, SSTR2, ST3GAL4, STAB2, STAR, STIL, STKLD1, STMN1, STON2, STRN3, SUCO, SUGP1, SULT1C2, SUMF2, SUPT4H1, SURF2, SUSD5, SYDE2, SYNE3, SYNJ1, SYNRG, SYT11, SYT12, SYT15, SYTL2, SZT2, TAAR2, TACC2, TAF15, TARBP1, TARM1, TAS2R1, TASOR2, TBC1D1, TBC1D10B, TBC1D32, TBC1D5, TBC1D9B, TBCD, TBL3, TBX15, TCAF2, TCF20, TCTN3, TDRD5, TDRD9, TECPR2, TEKT1, TELO2, TENM3, TENM4, TET1, TEX15, TFEC, TFF1, TG, TGFB1, TGFBRAP1, TGIF2, THAP11, THAP3, THSD7A, TIAM1, TICRR, TINAG, TK1, TLL2, TLX2, TM6SF1, TMC4, TMED8, TMEM106C, TMEM132D, TMEM168, TMEM176A, TMEM184A, TMEM186, TMEM200A, TMEM201, TMEM245, TMEM25, TMEM252, TMEM260, TMEM67, TMEM74, TMEM80, TMEM94, TMPRSS11D, TMPRSS3, TMPRSS4, TMTC1, TNC, TNFAIP3, TNFRSF11A, TNIP1, TNIP2, TNNT1, TNRC18, TNRC6C, TNS3, TNXB, TOM1L2, TOMT, TONSL, TOR1A, TOR1AIP2, TOR2A, TOX3, TP53BP1, TP53I13, TP53TG5, TPBGL, TPD52L3, TPMT, TRABD, TRAF4, TRAM1L1, TRAT1, TRIM14, TRIM15, TRIM34, TRIM4, TRIM64, TRIM77, TRIP11, TRPA1, TRPC4, TRPM2, TRPM5, TRPV5, TRUB2, TSEN2, TSPAN18, TTC12, TTC17, TTC3, TTC34, TTF1, TTF2, TTLL5, TUBA8, TUBGCP4, TUT4, TXLNB, TXNDC11, TYK2, TYW1, UBE2F, UBN1, ULK2, ULK3, UMODL1, UNC45A, UROC1, USH2A, USP16, USP2, USP20, UTP20, UTRN, UVRAG, UVSSA, VAMP5, VAPA, VARS2, VASN, VASP, VAX2, VCAM1, VCAN, VEZT, VILL, VPS13C, VPS33B, VPS37C, VPS41, VPS4B, VPS53, VRK1, VSIG10L, VSIR, VSX1, VTA1, VTI1A, VWA3A, VWA5B2, VWF, WDFY3, WDFY4, WDR1, WDR43, WDR70, WDR72, WDR73, WDR83OS, WHRN, WIPF3, WNK1, WNT4, WSCD1, WSCD2, XAF1, XKR5, XPNPEP1, XRCC4, XRCC5, XRRA1, XXYLT1, XYLB, YY1, ZAN, ZBED11, ZBTB16, ZBTB39, ZBTB40, ZC3H13, ZC3H7B, ZCCHC8, ZCWPW1, ZCWPW2, ZDHHC13, ZDHHC23, ZDHHC3, ZFAND1, ZFYVE16, ZFYVE26, ZFYVE28, ZHX1, ZIM2, ZKSCAN2, ZKSCAN4, ZKSCAN5, ZNF114, ZNF165, ZNF169, ZNF175, ZNF180, ZNF181, ZNF189, ZNF200, ZNF235, ZNF236, ZNF248, ZNF280B, ZNF281, ZNF304, ZNF316, ZNF385C, ZNF438, ZNF484, ZNF514, ZNF536, ZNF579, ZNF584, ZNF592, ZNF597, ZNF598, ZNF599, ZNF613, ZNF619, ZNF621, ZNF641, ZNF644, ZNF74, ZNF75A, ZNF775, ZNF786, ZNF805, ZNF821, ZNF831, ZNF84, ZNFX1, ZP3, ZSCAN12, ZSCAN16, ZSCAN20, ZSCAN23, ZSCAN29, ZSCAN31, ZSCAN4, ZSWIM2, ZSWIM6
Column: 12863_2020_869_MOESM3_ESM.xlsx-Table_S3_Kapsiki-external_gene_name

Genes (105): ACCSL, AHNAK2, AKAP13, AMER2, ARAP1, ARHGEF38, ARID5B, ARSD, ASTN2, ATP10B, B3GALT9, C11orf65, C6orf52, CENPB, CFAP99, COBLL1, COL28A1, CSNK2A2IP, DEAF1, DEFB116, DLEU7, DNAH11, DNAH6, DSPP, DST, EFHC2, EPPK1, FMN2, FZD8, GBP2, GCNT2, GPR15LG, GSC2, GTPBP6, H3C13, HIVEP1, HMCN2, INPP5F, KLF14, KNL1, LCN10, LGR6, LRP1B, LRRC74B, MAZ, MEI4, MYO9A, OR10A7, OR10AD1, OR10J4, OR10P1, OR10T2, OR13C8, OR1K1, OR2A5, OR2AE1, OR2B6, OR4E2, OR4K15, OR4K2, OR4K3, OR4P4, OR4S1, OR5K4, OR6K6, OR6N1, OR6N2, OR6Y1, OR8B8, OR8S1, PCDHAC2, PCDHB1, PCDHGA5, PKHD1L1, PNLIPRP1, PPP1R12B, PRSS56, RAB44, RNF39, RPP21, SERINC4, SHISA9, SHROOM2, SLC6A18, SLC6A3, SOX11, SULT1C2, TARBP1, TMEM132D, TPBGL, TRIM4, TRIP11, TTC34, VTI1A, WNT4, ZAN, ZBED11, ZCWPW2, ZKSCAN5, ZNF281, ZNF579, ZNF597, ZNF619, ZNF805, ZNF84
Column: 12863_2020_869_MOESM3_ESM.xlsx-Table_S3_Kapsiki-hgnc_symbol

Genes (5): ARMC2, PCDH20, TLDC2, ZNF205, ZNF445
Column: 12863_2020_869_MOESM3_ESM.xlsx-Table_S4_Red_Fulani-external_gene_name

Genes (1486): AACS, AADAT, AASDH, AASS, ABCA1, ABCA13, ABCA4, ABCA5, ABCB5, ABCC2, ABCC6, ABCF1, ABHD6, ABLIM2, ACACB, ACAD11, ACAD9, ACAT2, ACOD1, ACR, ACSL5, ACSM3, ACSM4, ACSS2, ACYP1, ADAD2, ADAM23, ADAM28, ADAMDEC1, ADAMTS7, ADARB2, ADCY6, ADGRA2, ADGRE3, ADGRF3, ADGRG5, ADGRV1, ADRA1D, AEBP1, AGBL1, AGER, AGO4, AGRN, AIP, AKAP1, AKAP12, AKAP17A, AKR1A1, ALAS2, ALDH16A1, ALDH1L1, ALDH4A1, ALDH7A1, ALKBH3, ALKBH8, ALMS1, ALOX12B, ALOX15B, ALPI, ALPK2, ALPK3, AMIGO3, AMOTL2, AMPH, ANAPC1, ANAPC2, ANGPTL8, ANKIB1, ANKRD22, ANKRD26, ANKRD40CL, ANKRD42, ANKRD49, ANKRD55, ANO2, ANXA4, AOAH, AOPEP, AP2A2, AP4B1, AP5B1, APAF1, APBA2, APOB, APOBEC2, ARHGAP10, ARHGAP22, ARHGEF10, ARHGEF10L, ARHGEF15, ARHGEF17, ARHGEF19, ARHGEF40, ARHGEF5, ARID4A, ARID4B, ARL6IP6, ARMC9, ARRDC2, ARRDC5, ARSG, ART3, AS3MT, ASAP1, ASCC2, ASCL2, ASIC5, ASS1, ASXL3, ATAD5, ATAT1, ATIC, ATM, ATP2A3, ATP2B4, ATP2C2, ATP5F1E, ATP5ME, ATP6V0A1, ATP6V0D2, ATP6V1F, ATR, ATXN2, AXIN2, AZGP1, B3GNT6, B3GNT7, B4GALNT3, B9D1, BAIAP2, BBOF1, BBS12, BCL2L15, BCL9, BCOR, BDP1, BEND7, BHMT2, BICC1, BIRC6, BMP10, BMS1, BNIP2, BOC, BOP1, BPIFB2, BPIFB4, BPIFB6, BRAT1, BSN, BST1, BTBD10, BTBD7, C1QC, C20orf202, C2CD3, C2CD4B, C5AR1, C5AR2, C6, C6orf132, C8G, C8orf89, CA1, CAAP1, CACNA1F, CACNA1I, CACNA1S, CACNA2D2, CACNA2D4, CALHM3, CAMK4, CAMSAP1, CAMSAP2, CAND2, CAPN10, CASP9, CATSPERT, CAVIN2, CCDC149, CCDC152, CCDC159, CCDC186, CCDC191, CCDC3, CCDC40, CCDC61, CCDC66, CCDC71, CCDC80, CCDC81, CCDC88C, CCDC90B, CCKAR, CCSAP, CD109, CD163L1, CD1E, CD244, CD3G, CD46, CD63, CD68, CDC14A, CDCA2, CDH1, CDH12, CDH16, CDH22, CDH3, CDH9, CDK1, CDK4, CDK5RAP1, CDKL2, CDKN2B, CEBPZ, CEBPZOS, CECR2, CELSR1, CENPC, CENPF, CEP120, CEP164, CEP170, CEP55, CEP63, CEP70, CEP72, CEP78, CEP85L, CEP89, CEPT1, CES3, CES4A, CFAP119, CFAP210, CFAP54, CFAP58, CFAP99, CFH, CGREF1, CHD8, CHEK2, CHGA, CHGB, CHKA, CHL1, CHRD, CHST2, CHST6, CHTF8, CISD3, CKMT2, CLASP1, CLCA1, CLCA2, CLCA4, CLCN1, CLDN20, CLIC5, CLMP, CLRN2, CLSPN, CLSTN2, CLSTN3, CMSS1, CMTM2, CMTM8, CMYA5, CNBD1, CNDP1, CNGB1, CNR2, COBL, COL11A2, COL12A1, COL16A1, COL26A1, COL27A1, COL4A2, COL5A3, COL6A5, COLQ, COQ2, COQ4, COX16, COX6B1, CPED1, CPPED1, CPT1B, CRACD, CRB2, CREBZF, CROCC2, CROT, CRTAC1, CRTC1, CSF2RA, CSF2RB, CSMD1, CSNK2B, CSRP2, CTHRC1, CTNNAL1, CUEDC1, CUL7, CUL9, CUX2, CYP11B1, CYP1A2, CYP3A4, CYP4F2, CYP7B1, CYTIP, CYYR1, DACT1, DALRD3, DAPK3, DAXX, DBNL, DBX1, DCAF1, DCAF15, DCBLD2, DCHS1, DCHS2, DCLK3, DCLRE1C, DCSTAMP, DDX20, DDX28, DECR2, DENND1B, DENND2D, DENND3, DENND4C, DENND5B, DENND6B, DERL2, DGAT1, DGKQ, DHFR, DHX29, DHX33, DHX57, DHX58, DHX8, DHX9, DISP2, DISP3, DLC1, DLEC1, DLG2, DLGAP5, DLK2, DMKN, DMXL1, DNAAF1, DNAH10, DNAH11, DNAH17, DNAH9, DNAJB4, DNAJC12, DNAJC13, DNAJC21, DNAJC24, DNER, DNLZ, DNTTIP2, DOCK1, DOCK10, DOCK2, DOCK3, DOCK5, DOCK9, DOK7, DOLK, DOP1B, DPP7, DPY19L3, DPYD, DPYS, DRC11, DRC11L, DSCAM, DSEL, DSPP, DST, DTL, DTNB, DUOXA2, DUSP12, DUSP28, DUSP3, DYNC2I1, DYNLRB2, DYTN, DZANK1, DZIP1L, E2F7, E2F8, ECE2, EDNRB, EEA1, EEF1D, EFCAB12, EFHC1, EFR3A, EGFL6, EGFL8, EHBP1L1, EHHADH, EHMT1, EIF2B4, EIF4G3, ELF2, ELL3, ELMOD3, ELP1, ELP4, EMB, EMC10, EME1, ENAM, ENDOV, ENTHD1, ENTPD5, ENTREP2, EOGT, EPB41L4B, EPHA10, EPHA5, EPPK1, EQTN, ERCC5, ERMP1, ESF1, ESYT3, ETFA, ETNPPL, ETS1, ETV3L, EVC, EVI2B, EXOSC1, F2RL1, FAIM, FAM120A, FAM124A, FAM131C, FAM13C, FAM149B1, FAM161B, FAM171A1, FAM181B, FAM193A, FAM216A, FAM78A, FANCB, FANCD2, FANCF, FANCG, FARS2, FAT1, FBF1, FBH1, FBLN2, FBN1, FBXL17, FBXL20, FBXO24, FBXO33, FBXW5, FCER1A, FCHO1, FCN1, FCRLB, FER1L6, FERMT3, FGF5, FHAD1, FHDC1, FIGNL1, FILIP1, FJX1, FKBPL, FLI1, FLOT2, FLT4, FMN2, FNDC5, FNIP1, FOCAD, FOLR1, FOLR3, FOXM1, FOXN4, FPGT, FRAS1, FREM1, FRYL, FUCA1, FYCO1, G3BP1, GAB1, GABRD, GALNT10, GALNT2, GALNT5, GAP43, GARIN3, GARS1, GAS2L2, GATA2, GATB, GBA1, GBA2, GBP6, GCAT, GCNT2, GEMIN5, GEMIN6, GEMIN8, GFI1B, GFM2, GFOD1, GJA8, GJA9, GK2, GLI3, GLI4, GLRA3, GLT6D1, GLYAT, GLYATL2, GMIP, GNG11, GOLGA5, GOLGB1, GOLIM4, GON4L, GPATCH1, GPR151, GPR157, GPR179, GPR35, GPR45, GPR50, GPR6, GPT, GRAMD1B, GRAMD2B, GRAMD4, GRID2IP, GRIK4, GRIN3A, GRM5, GRM7, GSDMC, GSS, GTF2I, GTF3C1, GTPBP8, GTSE1, GTSF1L, GYG2, GYS1, H1-4, HACL2, HADHB, HAL, HAUS4, HCK, HCN3, HCRTR1, HDAC10, HDAC2, HEATR6, HEATR9, HELQ, HELZ, HGH1, HHATL, HIF3A, HIP1, HIVEP1, HIVEP3, HMCN1, HMCN2, HMGXB4, HMOX1, HPS3, HPS4, HPSE, HS1BP3, HS3ST5, HSD17B12, HSPA8, HSPBP1, HSPG2, HTR6, HTT, HUS1, IBSP, IDUA, IFI44, IFT54, IGFBP4, IGFN1, IGSF10, IGSF3, IGSF5, IHO1, IKBKE, IKZF2, IL12RB1, IL17RE, IL31RA, IL34, IL36R, IL5RA, IL6R, IL9, IMPG1, INPP5B, INTS9, IQCB1, IQCC, ISX, ITGA8, ITGAL, ITGB2, IZUMO2, JCAD, JMY, JPH1, KANK2, KAT2B, KAT6B, KCNC3, KCNH4, KCNH6, KCNJ12, KCNJ2, KCNJ9, KCNK17, KCNN3, KCNQ5, KCNS1, KCNT1, KCTD11, KCTD14, KDM4C, KHDC3L, KHDRBS2, KIAA0586, KIAA0930, KIAA1549, KIAA1671, KIAA2012, KIAA2013, KIF13A, KIF14, KIF19, KIF1A, KIF23, KIF26A, KIF6, KIFC2, KIRREL2, KL, KLHDC7A, KLK4, KLK5, KLRC1, KMT2C, KMT2D, KRABD3, KRT16, KRT23, KRT24, KRT75, KRT83, KRT9, KRTAP1-1, KRTAP7-1, KSR1, L2HGDH, LAMA1, LAMA2, LAMB2, LAMC3, LANCL2, LCA5, LCN8, LCOR, LCTL, LETM1, LGR6, LIG1, LIPE, LIPF, LIPI, LIPJ, LMNB2, LONP1, LRCH4, LRFN4, LRIF1, LRP1B, LRP4, LRP5, LRP8, LRPAP1, LRRC14B, LRRC43, LRRC8B, LRRC9, LRRIQ3, LTA, LTBP4, LURAP1, LY9, LYPD3, LYSMD4, LYST, LYZL4, LZTFL1, MACF1, MAGEB3, MAGI3, MAK16, MAML3, MAMSTR, MAN1A1, MANBA, MAP2, MAP3K14, MAP3K15, MAP3K9, MAPK12, MAPK7, MAPRE2, MARCHF11, MAST3, MBD3L1, MBD4, MCFD2, MCM3, MCOLN3, MCTP2, MDN1, MED13L, MED6, MEF2B, MEFV, METTL25, MFAP2, MIEF2, MIPOL1, MKS1, MLH3, MLLT1, MOGS, MORC3, MORN1, MORN3, MOV10L1, MPC1L, MROH2B, MROH7, MRPL22, MRPL23, MRPL39, MRPL4, MRPL45, MRPL48, MRPS18B, MRPS6, MSGN1, MSRA, MTCL1, MTCL2, MTMR3, MUC20, MUS81, MVB12B, MVK, MXRA5, MYBL2, MYBPC2, MYD88, MYH4, MYH7B, MYLK4, MYO10, MYO16, MYO18B, MYO19, MYO1B, MYO1H, MYO7A, N4BP3, NAA16, NAALADL2, NACC2, NALCN, NAPSA, NARS2, NAV3, NBAS, NBEA, NCAN, NCKAP5L, NCOA6, NCOR2, NDST3, NDUFAF7, NEFM, NEURL4, NFXL1, NGLY1, NIBAN2, NIBAN3, NIN, NINJ2, NKTR, NKX1-2, NLGN3, NLRC3, NLRP1, NOL10, NOP53, NOS1, NOTCH3, NOX4, NOXO1, NPAS2, NPHP4, NPL, NPR1, NPVF, NRAP, NRCAM, NRIP2, NRK, NRXN3, NSUN5, NUBP1, NUDT12, NUP160, NUSAP1, NWD2, NXPE4, OAZ3, OLFM4, OLFML2B, OLFML3, OPLAH, OPRM1, OR10A4, OR10C1, OR10S1, OR13C3, OR13C8, OR2A2, OR2A25, OR2A5, OR2B11, OR2C1, OR2I1, OR2L13, OR2M4, OR2T11, OR3A1, OR51A7, OR52E4, OR6A2, OR6F1, OR8U1, ORAI1, ORC2, OSBPL5, OSBPL7, OSGEPL1, OTOG, OTOGL, OTOP3, OVCH2, OXNAD1, P3H4, PADI2, PAK4, PAK6, PALD1, PALM3, PAMR1, PAPLN, PAPPA, PARD3, PARL, PARP2, PARVG, PAWR, PCDH20, PCDHA13, PCDHA3, PCDHA4, PCDHAC2, PCLO, PCM1, PCNT, PCSK1, PCTP, PDCD11, PDCD2L, PDCD6, PDE4A, PDE4DIP, PDE6B, PDGFRL, PDIA4, PDPN, PDXP, PEG3, PEMT, PENK, PEX2, PGM2, PHC2, PHF14, PHF20, PHKG1, PHLDB1, PHYHIPL, PIGG, PIGO, PIGS, PIK3AP1, PIK3CG, PIR, PITPNM1, PIWIL4, PKD1L3, PKD2L1, PKHD1, PKHD1L1, PKN3, PLA2R1, PLAA, PLAC9, PLCG2, PLCL2, PLEKHA2, PLEKHG2, PLEKHG7, PLEKHH1, PLEKHM1, PLG, PLIN1, PLIN4, PLTP, PLXNA1, PLXNB1, PLXND1, PMEL, PMFBP1, PMS1, PMVK, PNMA8A, PNN, PNPLA1, PODNL1, POLD1, POLD2, POLE, POLE4, POLN, POLQ, POLR1E, POLR3E, POR, PPAN, PPARD, PPEF2, PPFIBP1, PPP1R12B, PPP1R14A, PPP1R16A, PPP1R3A, PPP4R1, PRDM16, PRDM4, PREX2, PRF1, PRG4, PRKCB, PRKCG, PRKDC, PRKN, PRLHR, PRMT3, PRODH2, PROS1, PROSER2, PROSER3, PRP4K, PRR13, PRR14L, PRR36, PRRC2B, PRSS12, PRSS16, PRSS22, PSME3IP1, PTCH1, PTGIS, PTPN22, PTPN3, PTPRF, PTPRH, PTPRM, PTPRO, PTPRQ, PTTG1IP, PUM3, PWWP2A, QARS1, QSOX1, QSOX2, R3HCC1, R3HDML, RAB11FIP1, RAB11FIP4, RAB27A, RAC1, RAD21L1, RAG1, RAG2, RAI1, RAI2, RALBP1, RALGPS1, RAP1GAP, RASGEF1C, RASGRF2, RBBP8, RBFOX2, RBM19, RBM20, RBM28, RD3, RDH13, RECQL, RELCH, REP15, RESF1, RET, REXO4, RFT1, RGL2, RGP1, RGS6, RHBDL3, RHCG, RHOQ, RHPN2, RIF1, RIMS1, RMDN2, RMP64, RNF207, RNF223, ROCK2, RP1, RPH3AL, RPL11, RPL13, RPL36AL, RPS12, RPS14, RPTN, RPUSD3, RRP12, RSKR, RTKN2, RUFY2, RWDD2B, RXRG, RYR1, RYR2, S100PBP, SAC3D1, SACK1C, SACS, SAFB, SAXO6, SAYSD1, SBDS, SCAF1, SCAPER, SCD, SCG2, SCLY, SCMH1, SCN5A, SCNN1D, SCRN2, SCTR, SCYL1, SDHA, SDK1, SDR16C5, SDR39U1, SDR42E2, SEC16B, SEC23B, SEC24A, SEC31B, SECISBP2, SEL1L, SEMA5B, SENP6, SERGEF, SERINC2, SERPINA6, SERPINB6, SERPINF2, SETD6, SETX, SFI1, SH2B1, SH3BGR, SH3BP1, SH3PXD2B, SH3RF2, SHISAL1, SHROOM1, SHROOM3, SIDT2, SIRPB1, SKIDA1, SLA, SLAMF1, SLC10A4, SLC12A2, SLC13A2, SLC15A5, SLC17A1, SLC18B1, SLC22A11, SLC22A14, SLC22A23, SLC24A1, SLC27A4, SLC28A1, SLC2A6, SLC30A4, SLC35F3, SLC35F6, SLC36A1, SLC38A8, SLC39A12, SLC45A1, SLC46A1, SLC4A9, SLC67A2, SLC71A1, SLC7A6OS, SLC7A8, SLC8A1, SLC9A8, SLCO1A2, SLCO2B1, SLF1, SLFN14, SLIT3, SLITRK6, SMIM17, SNRNP70, SNTB2, SNX20, SNX6, SOBP, SOD2, SORCS3, SOWAHB, SOX9, SPACA9, SPAG17, SPAG5, SPAG9, SPAM1, SPATA25, SPATA31F3, SPEF2, SPG11, SPHK2, SPINK5, SPINK9, SPMAP2, SPN, SPOCD1, SPRR4, SPTAN1, SQSTM1, SREBF1, SRMS, SRRD, SRRM3, SSX2IP, ST14, ST6GAL2, STAB2, STARD4, STARD8, STEAP3, STK16, STPG2, STRA6, SUGCT, SULF1, SULT6B1, SUN3, SUSD1, SUSD5, SUV39H2, SV2C, SVEP1, SVOPL, SYNC, SYNE2, SYNE3, SYNM, SZT2, TAB3, TACC2, TACC3, TAF1C, TANGO6, TAP2, TARBP1, TARS3, TAS2R7, TBC1D1, TBC1D10A, TBC1D9B, TBKBP1, TBL2, TBPL2, TBXAS1, TBXT, TCAF2, TCF19, TCF7L1, TCP11, TDRD10, TDRD15, TECTA, TECTB, TEDDM1, TEKT2, TEKT5, TEKTL1, TENM4, TEP1, TESK1, TET3, TGM1, THAP6, THAP8, THBS3, THBS4, TICRR, TIFAB, TIMD4, TIPARP, TLE3, TLR4, TM7SF3, TMC5, TMCC3, TMCO4, TMEM129, TMEM131, TMEM131L, TMEM132D, TMEM139, TMEM141, TMEM165, TMEM200B, TMEM200C, TMEM201, TMEM234, TMEM236, TMEM237, TMEM25, TMEM255A, TMEM38B, TMEM40, TMEM44, TMIGD3, TMPRSS3, TMTC2, TNC, TNFAIP3, TNFRSF19, TNFSF12, TNKS2, TNN, TNNT1, TNRC18, TNS2, TNS3, TNXB, TOLLIP, TOM1, TOMT, TONSL, TOP2A, TOPAZ1, TOX3, TP53I13, TPBG, TPRA1, TPRN, TRAPPC10, TRAPPC14, TREML1, TRIM40, TRIM5, TRIT1, TRPM4, TRPT1, TRPV5, TSC22D2, TSEN2, TSEN54, TSGA10IP, TSHZ1, TSLIG1, TSNARE1, TSPYL2, TTC16, TTC23, TTC39B, TTC5, TTLL5, TTLL9, TTR, TTYH3, TUBGCP4, TUBGCP6, TULP2, UBA2, UBAP1L, UBE2V1, UBFD1, UBR2, UBR5, UBXN8, UGGT1, UNC13C, UNC80, UPF2, UPK2, UPP2, UQCRC2, UROC1, USB1, USH1C, USH2A, USP16, USP18, USP20, USP30, USP40, USP43, USP54, USP6NL, UTP4, UVSSA, VAV3, VCAN, VCP, VILL, VIT, VNN1, VPS13B, VPS16, VPS8, VSTM2A, VSX2, VWA5B1, VWA5B2, VWA8, WARS2, WASF3, WASHC1, WBP4, WDCP, WDR17, WDR46, WDR48, WDR49, WDR55, WDR74, WDR75, WDR83OS, WFDC10A, WHRN, WNK2, WNT9A, WRN, WWOX, XDH, XIRP2, XPNPEP1, XPO5, XYLB, YJU2B, ZBBX, ZBED3, ZBED8L, ZBTB43, ZBTB46, ZBTB47, ZC2HC1C, ZC3H3, ZC3H7B, ZCCHC13, ZCCHC2, ZFHX2, ZFP28, ZFP57, ZFYVE21, ZGPAT, ZGRF1, ZIC5, ZKSCAN2, ZMPSTE24, ZMYM1, ZMYND8, ZNF10, ZNF169, ZNF217, ZNF219, ZNF250, ZNF266, ZNF281, ZNF296, ZNF300, ZNF304, ZNF316, ZNF335, ZNF34, ZNF341, ZNF391, ZNF397, ZNF420, ZNF532, ZNF579, ZNF597, ZNF599, ZNF606, ZNF618, ZNF646, ZNF654, ZNF655, ZNF667, ZNF687, ZNF697, ZNF703, ZNF71, ZNF789, ZNF814, ZNF827, ZNRF3, ZSWIM2, ZSWIM3, ZSWIM6, ZSWIM9, ZXDC, ZZEF1
Column: 12863_2020_869_MOESM3_ESM.xlsx-Table_S5_White_Fulani-external_gene_name

Genes (104): ADAM28, ADGRA2, AGBL1, AKAP17A, ANAPC2, C20orf202, C6orf132, C8orf89, CAMK4, CEBPZOS, CFAP54, CFAP99, CNBD1, COBL, COL6A5, CYP1A2, CYP7B1, DCHS2, DENND1B, DLG2, DNAH11, DSPP, DST, DUSP28, EMB, EPPK1, FBXL17, FMN2, FNDC5, GCNT2, GFOD1, GLI4, HELQ, HIVEP1, HIVEP3, HMCN2, KIF6, KRT16, KRTAP7-1, LCOR, LGR6, LRP1B, LRP5, MAGEB3, MIPOL1, MVB12B, NAALADL2, NRXN3, OR10A4, OR10C1, OR10S1, OR13C3, OR13C8, OR2A2, OR2A25, OR2A5, OR2B11, OR2C1, OR2I1, OR2L13, OR2M4, OR2T11, OR3A1, OR51A7, OR52E4, OR6A2, OR6F1, OR8U1, P3H4, PAWR, PCDHA13, PCDHA3, PCDHA4, PCDHAC2, PKHD1L1, PPP1R12B, PRR36, SMIM17, SOX9, SPINK9, SPMAP2, SPRR4, STPG2, TARBP1, TAS2R7, TDRD15, TEDDM1, TMEM132D, TMEM236, UBAP1L, VPS13B, WDR49, WFDC10A, ZBED3, ZBED8L, ZCCHC2, ZGRF1, ZIC5, ZNF250, ZNF281, ZNF579, ZNF597, ZNF646, ZNF71
Column: 12863_2020_869_MOESM3_ESM.xlsx-Table_S5_White_Fulani-hgnc_symbol

Genes (13): ASNSD1, ASTN2, COL6A5, CSMD1, CSMD3, GPR179, KIF21B, PAPLN, PIK3C2G, SCFD1, SDR42E2, SLX4, ZNF280A
Column: 12863_2020_869_MOESM3_ESM.xlsx-Table_S7_Brahman-external_gene_name

Genes (5): KIAA2012, KIR2DS1, NLRP9, OTOA, TPSB2
Column: 12863_2020_869_MOESM3_ESM.xlsx-Table_S9_Ndama-external_gene_name

Paper: PMC7309992
